Paper: PMC4370655
Source: Rummagene, which extracts columns of genes from supplementary tables. Genes are given as human symbols even where the study used another organism, and not in the table's order.

Column: pone.0117574.s005.doc-0-Phase_3c
Caption: and 11 genes in S4 Table and for SNPs with nominal p-values <0.05 in **S5 Table**  Vitamin-D related single nucleotide polymorphisms (SNPs) with p-values <0.05 and risk of pancreatic cancer, separated by PanScan phase.(DOC)  Click here for additional data file
Genes (6): CUBN CYP24A1 CYP27B1 CYP2R1 GC LRP2
